Gene lists read by software from the paper's tables and supplementary files (Rummagene). Names were converted to human gene symbols, whatever the organism studied; row order is not kept.

Genes (2114): MAGEA3, MRPL58, AP1M2, MRPL12, DLD, TMEM87B, SNX6, BUD23, SMYD2, FAM120A, EIF2B1, VDAC1, CTTN, CENPB, PEG10, COA1, TRIP6, UNC45A, SLC35F2, NR4A2, GRB2, RAD52, SPTAN1, TOMM22, HOMER3, ZSCAN31, PLAUR, PCBP2, ARPC1B, DHRS3, NCF1, PSMD9, ZNFX1, PHYKPL, COX4I1, VOPP1, AUTS2, TAF7, PRPF31, EPM2AIP1, AMZ2, RHNO1, TOR3A, TUBA1A, SNORC, MYG1, ZNF335, HSPE1, BCAS4, MOGAT2, NFKBIZ, STX16, ANGEL1, DPP7, OSBP2, YWHAZ, ELP2, DPY30, NOP53, USF3, URGCP, YIF1B, RASGEF1B, HNRNPA3, PLPP2, TMEM45A, PMAIP1, APEX1, RPL39, FBXO36, HSPB8, UBE3A, CDCA2, TXNDC11, KRTCAP2, FOXRED1, CXCR4, FAM43A, CBX3, SACK1A, SLC2A1, TUFM, GDE1, WTAP, INF2, SEC13, ANGPT1, SDC2, GABRP, NXPH4, SDHC, TLE4, TAF10, ZNF563, RPN1, TBCB, ATP6AP2, MYO1F, DCXR, PDZK1IP1, ZNF79, APP, BABAM1, ATP6V1C1, RBM39, GAA, CXCL2, KRT15, EPB41L1, TYMP, CORO2A, CYB5R3, XRCC6, PDHB, FTL, ANP32E, CSNK1A1, NHP2, OAZ2, TXN2, SSR2, MAD2L2, CLINT1, ACTG1, PAPSS1, NFAT5, ID4, DDX41, AVL9, RND1, ACADM, TRIM8, ZBTB35, ALYREF, EBNA1BP2, PTX3, TSEN54, CIRBP, SAR1A, GLCCI1, LAPTM4A, H3C7, ZFP36L2, TRIP11, NNMT, VTA1, TOMM34, PSAP, ABHD18, PICALM, H3C12, CACYBP, ARHGEF37, MYLIP, DCAF7, EPS8L1, ISYNA1, ABRACL, HMOX2, ASPH, INSR, HNRNPF, CRELD1, TMEM254, ZDHHC8, RETREG3, AKAP1, SNRPE, CBR1, ARL2, OSBPL1A, SPDL1, CFAP119, PDHA1, NCKAP1, JAGN1, ANKRD40, PKD1, DNAJB12, MAP1LC3B, HYAL2, HSPA6, PNPO, ADK, SUSD3, RNF19A, KLHDC3, CARD19, AFMID, E2F4, APRT, MED24, MYO5C, H4C9, TEX2, TBC1D12, ZFAND6, ABHD11, MAP3K8, NUDT5, NEDD9, DNAJB9, CCDC167, LCN2, ZNF571, MRPL3, NDRG2, CDC73, H2BC15, ATAD5, CDC42EP4, ATXN10, HMGCL, KNSTRN, MZT2A, SELENOF, REM2, PHLDB3, ATG2B, SPOP, DNAJB6, CERS2, RASD1, AIF1L, HEXB, LIN37, MT1X, PRRX1, HAPLN1, STOM, ARFGEF1, COMMD2, DAP3, ZNF773, GEMIN7, FAM120AOS, CRLF1, ZNF776, INTS1, VCP, RER1, RPS28, RAB18, TRIM29, LPP, DYNC1H1, MEA1, MANBAL, DNAJA2, GNAS, SPSB2, AK2, ELN, NDUFS5, ZCWPW1, CHCHD2, EMP1, DALRD3, LEPROT, KDSR, IGSF9, COX6A1, E4F1, VCL, IGFBP4, PTPDC1, C1GALT1, SEC23B, KMT2D, GDI1, SPON2, MICOS10, CKS2, RALGAPB, RAD21, CLPX, SPTBN1, DSG2, TPD52L2, JAK1, TMEM218, OSTC, FRAS1, RAB34, DAP, ZNF302, MZF1, H1-2, CSRP1, TMEM179B, AP3D1, H4C5, EIF4A3, NAGK, ZNF143, MSX1, STOML2, HLA-E, TMEM14C, MUC5B, PRPSAP1, CPEB2, NELFE, EMC3, RASL11B, TMEM230, ZNF264, ATF3, FAM13A, CYBA, ZNF585B, NUPR2, NABP2, APEH, NUDCD2, H2BC3, HARS1, USP14, POLR2G, TMEM54, ZCCHC14, DLX3, SEC22B, ZNF814, RBFA, ABCC10, HARS2, SCARB2, UBN1, CDK16, CDKN2B, EIF3H, CHCHD3, APAF1, SLC20A2, DNAJB1, MRPL15, SCPEP1, TCTA, CTDSPL2, SCNN1A, MGST3, NDUFB6, CCL28, CST3, PSMD11, ABHD5, CACNB3, CITED4, ZNF423, GPX1, GHITM, TIMM17A, FABP5, KLF2, RAB27B, ATRAID, ATP2A3, NAP1L1, EPS8, MOCS2, SNRPD1, ACTA2, TAX1BP3, RAB4A, YTHDF2, ABCA2, PWWP2B, YIF1A, BGN, ODF2, MLC1, RPL27, ARFGEF2, FBXO2, GTF3A, KIFBP, NOCT, ADPRS, SUSD2, ISOC1, ZDHHC12, POLR3H, SNAI2, CARHSP1, RTCB, FH, TM9SF2, COL9A2, TAF4B, MIA, ERGIC3, KLF10, RASL11A, THRAP3, GLG1, RAB22A, GPRC5A, ICMT, DLX5, FARSA, AP1B1, SOX8, ADRA2A, PSMD10, POU3F1, PLP2, NDUFB4, H3C10, PID1, ECT2, SRGAP3, IL27RA, KDM5B, SEC24B, DNPH1, GPR108, HMGA1, OCIAD2, AARD, NMRK1, SOD1, TACO1, KAZALD1, SRPK2, CCDC47, AGTRAP, SUCLG1, FXYD3, LYPLA2, ZBTB43, TIMP1, ZNF480, TMEM147, MAGI3, MCRIP2, EXOC7, RASSF7, CMAS, PIGT, TCTN3, FXYD6, COMMD9, ARFGAP2, SYPL1, BCAS1, KAZN, EP400, FIS1, SLC8B1, UBE2T, DRG1, AZGP1, YIPF4, BLOC1S1, CCDC200, COLGALT1, BBX, ANP32B, ARHGAP29, IMP4, KPNB1, TOGARAM1, PCLAF, CLDN10, ANP32A, PSMD3, GPRC5C, MZT1, RSRP1, C2CD4B, MAP2K2, COX7A2, GRB7, RPL15, FASTKD4, SEC16A, TMEM14B, NELFCD, COMMD4, EPB41, LRATD1, ZNF616, CAVIN1, MRPL11, NPY1R, PRXL2A, S100A9, LAMP2, PIK3R3, MON2, PKM, ALDOA, CALML5, TNFRSF1A, AHNAK, TIGD7, RPSA, CCNE1, SH3TC1, BCKDHB, OPTN, FNDC3B, KIF18B, CCDC18, ATOSB, RIPK1, HMGN2, COL6A1, APMAP, BCL2L11, POLH, UBL7, DDIT3, GOLGA7, ACP1, DSN1, PPCS, RPS15A, CNN3, RPS16, SUCLA2, MAGEF1, INVS, KRT23, TTC9C, H2AC12, KIF3B, MNX1, ENOPH1, C2CD4D, PDIA3, LGALS3, HAPLN3, SLC35B2, GABARAPL2, HSCB, GSPT1, MARCHF6, NSMCE1, EHMT1, TRAP1, ATP6V1H, MIIP, BCKDK, BSG, UFC1, RPA2, ASCC2, CCND3, TCF25, NDUFAB1, PCSK1N, TSPAN13, STMP1, CERS4, MYNN, CAMK2N1, MAN2A2, MORF4L2, PFDN5, HAX1, SLU7, WFS1, BNIP3, AKT1, MORN2, PSMA6, TIMM23, DLG2, H2AC11, ACACB, EGLN3, MRPL10, TC2N, TMEM59, PRSS33, LYPLA1, UQCRH, GTF3C6, CYP4F12, SPTY2D1, TLK1, HLA-C, CDH3, RHBDD2, FTSJ3, LAPTM4B, RAD51C, RPUSD3, RSU1, TCEA1, SYNGR1, PIM2, TRMT112, ZNF217, MFGE8, DNAJB11, UQCC3, MBTPS1, MPZL1, ELAVL1, POLR2H, SECISBP2, ANXA5, FAM241A, SPG21, DLST, TMBIM4, RPS10, SFRP1, MAL2, ANAPC11, EFHD1, AP4M1, PHF20, PSMD4, H3-5, HDAC2, EIF4A1, GYS1, TRIM27, MTRFR, CCT5, GCH1, LAMA5, WWTR1, FOXA1, DMXL2, MRPL13, DUT, MRPL37, MVK, PARP1, ZNF577, USP43, ITPRID2, NES, CMTM6, TMEM106C, STAT3, IFI30, INTS11, CHI3L1, CAVIN3, PPP1CB, SPI1, ATP1B3, CHD2, CEACAM6, METRN, ACTN4, OXA1L, CELSR1, RTN3, MELTF, LRRC14, CRABP2, TNNT1, POLR2J, EXOSC5, STUB1, GATA2, EEA1, CHAC1, CLPTM1, TRNT1, ANXA2, BSCL2, FOSB, CDC34, LMAN1, EIF5, TDP1, GRN, CHMP4C, EIF1AX, CADM1, PIDD1, CD14, TAGLN2, CHTOP, MMP7, MYDGF, GOLM2, CRIP2, ANAPC15, CHI3L2, CORO1C, CIMIP2A, TRIM2, CSRNP2, STK25, DNAJC8, COPS7A, PCF11, MXRA8, GDF15, EFR3A, TFF1, LRRC26, CD55, TIMM50, PMP22, MFAP2, TM4SF1, BCAS2, TMUB2, B4GALT4, INTS6, TSNAX, MAGED2, LRRFIP2, ZNF597, SRP14, TOMM20, RPL21, SLC20A1, SON, VPS25, GSTK1, SLC4A8, RALBP1, PPM1G, FOLR1, SCAMP4, CCT7, GLMP, KTI12, APOE, GTPBP1, IRAK4, SLC4A11, CAT, ATP5MG, FLOT2, MBOAT7, BTG2, SHMT2, CDKN1A, VIM, SAP18, CHD6, UQCC5, UBE2G2, RBFOX2, POMGNT1, TSPYL1, ANKEF1, ARPC5, FBL, RHOV, CRBN, TAF6L, GNPAT, ZNF518A, NDUFB9, PAICS, HMGCS1, AKR7A2, DGKD, WEE1, DUSP23, IGSF8, PKIB, IL17RC, MRPL40, USP27X, COXFA4, ROPN1, ADI1, SUN1, ANXA4, TMEM161A, BPNT2, CYB561, DSC3, C21orf58, BAG3, PLBD1, IDI1, KRTCAP3, SERINC1, GGCX, RAB5A, CALM1, H3C3, RALGAPA1, CYP24A1, CCDC142, ADAM15, JUND, EIF2B2, NSUN4, ANTKMT, PRPS2, TRIL, OGFOD3, KCNB1, CA8, SDF2, ZNF598, HADHA, ADGRF3, MCUR1, DGAT1, ACO2, CASP8, FUT3, SLC5A3, RPSA2, BAIAP2, WDR37, RERE, IFNAR1, SGTA, RPL7A, SLC39A3, LTO1, ARHGAP35, ROGDI, RAB29, CLK3, EPPK1, AUH, QDPR, HAT1, SLC39A9, EIF3L, TSC2, IFFO1, SLC16A13, SOX15, SNX1, RBP7, MAPK8IP2, CLDN7, EIF3E, HSF1, EDF1, ECRG4, TSPO, RPL7, TRPM4, CALD1, IRF2BP2, CDC42BPB, PLK2, ATRIP, WDR26, KDM1A, CEBPZ, TPD52, IER5, DDRGK1, HNRNPAB, UQCC4, NUAK2, COL9A3, CYB5A, ALAD, MYH9, MRPS16, CRYBG1, LRPAP1, H2AJ, NEU1, HLA-A, EPCAM, SIAH1, KRT14, MIEF1, PYCR1, MRTO4, SHLD2, ZNF24, SAP30BP, ELOC, H3C11, WDR46, YOD1, EMC2, ANKRD37, UBE2V2, CEACAM5, DNAJA4, BOP1, PEMT, MYADM, FBXO7, CLTB, ASS1, HPS1, TMEM223, PPIC, LY6E, CD2BP2, SNRPG, LPGAT1, MYO10, ERAL1, ARF5, APLP2, GPR137, ITGB1BP1, HK2, COMT, PPP2R1A, ATP5F1C, SLC25A4, ACP5, TRAF2, CTHRC1, CLPTM1L, NDUFV3, MRPS21, FSTL1, SPATA13, GGPS1, ITM2B, BZW1, RGS10, ECH1, MIEN1, RPS8, SRRM2, NIPSNAP2, ISLR, CD82, CRACR2B, RDH10, H2BC11, H4C2, DNAJC3, CTSF, SNF8, VPS72, PGGHG, HECTD4, IRGQ, OSER1, H1-4, P4HA1, H2AZ1, TMEM70, CYCS, RRP12, IL32, RABGEF1, SNX2, GLTP, MUC1, SMARCB1, SMARCA4, PPA2, CAP1, PRMT2, SPCS1, VBP1, SETD3, FAHD2B, GOLGB1, LTBR, PLCB3, RAB31, C1orf198, RMDN1, C6orf89, NKX3-1, ZNF805, PPT1, GP2, EIF3G, RCN2, ETV6, BAHD1, MYO1E, G3BP1, PAM, MAF1, SMIM22, RND3, PSMD7, MAP4K4, ZNF347, ZNF518B, NIPSNAP3A, CDC42EP1, ISG20L2, BAG1, IER2, CDC27, ELOVL5, H2AC17, CENPX, MEX3C, FNBP1L, DUSP10, FBRS, LAMTOR1, PJA2, CAV2, CRTAP, EPB41L5, NUPR1, YWHAH, ZFAND5, MDFI, RO60, POTEI, SOX10, TIMP3, TPM2, RRBP1, AEN, TXNDC9, TMEM184A, CRISPLD1, SIRT2, C8orf33, STYXL1, CIAO2A, GNAI3, SSBP2, ZC3H10, RARRES1, CMTM7, NAA10, ABLIM1, TUBB2A, JUNB, NOXA1, TMEM208, TSC22D1, CLDN4, CXCL1, HEXIM1, SLC25A39, NPC2, COPS4, EIF3I, SRSF9, CDV3, YIPF2, METTL16, ZNF248, PON3, EIF3K, MCRIP1, ARHGAP1, RAB26, SAA1, RERG, SAT1, CEBPA, GSTM3, SNX5, DOK3, MRPL16, EWSR1, GJA1, AGFG1, METTL27, TLK2, DNASE1, RNASEH2C, ANAPC16, CNOT7, RAB5B, DEK, OAZ1, PRRG2, POP7, EXOSC7, DGCR6L, SERPINB5, MDK, ACTA1, COMMD5, ETHE1, VAT1, ZNF586, F7, ACAP3, NUP210L, S100A4, KDM4A, MORF4L1, NDUFS3, CDKN2AIP, CCDC9, SUMF1, SCRG1, ZNF160, ATP2A2, ZNF830, COX6C, PTPMT1, TMEM231, UBA52, BAG5, GPI, N4BP3, CHCHD7, RASEF, PIMREG, KMT2B, MRPS23, VKORC1, CTSV, ARPC5L, PPP1R15A, IGFBP7, DCAF5, BCL7C, IGFBP2, PTRH2, PALLD, PGF, BTBD19, LRRFIP1, PSMG1, UNC50, SLC40A1, DBN1, PRKDC, REEP3, RFC4, DPYSL2, CDC37, NQO2, PHB1, TRUB2, LSR, PPDPF, DOP1B, CNBP, CDIPT, SDHB, PAFAH1B2, RPS6KL1, CELF2, HOOK2, VAMP1, SETD9, SDF4, PRKAB1, ACTG2, SCGB3A1, NIPAL3, GPNMB, PRCP, FBLN2, ATP5MF, CREG1, GPAA1, MAST3, SEC63, SLC66A3, EXT1, CLIC3, BCL11A, EIF4G2, SMPDL3B, CTSZ, RPL8, CRELD2, RBP1, RPL6, HID1, ARL6IP6, TUT1, VTCN1, COX5A, ERG28, GTF2I, PSMB5, HSPA2, SYNGR2, MOXD1, ARRDC4, NR1H2, CLIC1, SNX18, MMADHC, ZNF749, PLOD1, LSM14A, DCAF13, IFNGR1, FANCA, CD44, KDELR1, PITPNM1, ADRB2, NME1, ATXN2L, PSMC2, LDHB, RAB25, RUSF1, CCDC85C, TM2D3, RAB7A, CAPZA2, B3GNT9, CSKMT, FTH1, UQCRC1, TFF3, QPCT, EGR1, CLDN3, NFIX, CDK13, NAXE, POLR2K, METTL5, ATIC, BTBD6, EEF1A1, GLB1L, ATP6AP1, UQCRB, PLIN3, TUBG1, ANAPC13, CD99L2, UTP4, SLBP, CDK5RAP3, OS9, PCLO, HSPB1, TMEM101, ANAPC2, ALKBH7, SLC25A25, ATP5PB, SFT2D2, POM121, P4HB, SCARB1, STAT6, ITGB8, NCBP1, CHPT1, RNASEL, ACAA1, LSM7, CAPS, SIGMAR1, RAB1B, RTL8A, CD320, ATP5MC3, CPNE3, POLM, PLOD3, PTGES2, ERN1, ATE1, PFKFB3, H2BC5, USP47, PSMA7, SLC29A1, TIMM8B, GNG12, TOB2, MYL12A, SMUG1, ANAPC5, GCC2, SRI, LGALS1, CFAP96, KLC1, RPL19, SLC38A2, SNRPD2, UACA, PITPNB, PDXK, MAP1B, SDHA, CFAP184, UBE2S, RPS9, SESN1, FLNB, ETNK2, BOLA3, HAPSTR1, KLK5, RAB15, TFDP1, LYPD6B, ZXDC, ATF5, DEDD, H2AC8, PPP1R16A, NF2, TOR1B, MED7, DFFA, TECR, ARL16, MPC1, LGALS3BP, FASN, MUC16, SF3B6, SYNGR3, PPP1R14B, RBCK1, PPP1R3C, APH1A, RPS3A, MICOS13, GNPTG, SPINT1, ALG3, ZNF777, LBHD1, ANXA3, ITGB1, IFITM3, TENT5A, FMOD, GRWD1, FBP1, TP53RK, AHCY, KLF6, GOT2, NECAB3, GSTP1, EFTUD2, CYBC1, DERL1, COMP, RPL7L1, MCRS1, NUCKS1, MAB21L4, CYTH2, SLC25A11, PRSS23, UQCR10, ATG3, H3C8, POTEF, COPS5, SH3BGRL, PWWP2A, PACRGL, VPS28, MYL6B, ELANE, CTSH, ANKRD54, RHOC, LAMC2, UBALD1, MRPL9, POLL, PSMD6, DUSP1, PLPP1, RPN2, TRAPPC2L, CYSTM1, CNNM1, YWHAG, SPRYD4, TMPRSS3, IFT22, SLC52A2, ZCRB1, MTDH, IRF1, MCOLN1, SLC25A29, RNF24, ZNF296, MAFB, ARFGAP1, ANGPTL4, YIPF3, PFN2, IAH1, CD300LG, COX19, KIF22, COX7A2L, CCNE2, FXYD5, DECR1, EMC9, VAMP8, ERRFI1, CDC25B, PSCA, PTTG1IP, B4GALT1, ZNF121, IFRD1, BRAT1, RPLP2, POLR1D, LSM2, HYAL3, SMPD4, TIPRL, RBBP6, RAB13, SERINC3, MIF, YBX3, RELL1, FKBP8, NUDT4, PIGS, ATP5PD, ATP6V0E1, TIPARP, RPL38, SLC12A2, USP38, RPL10A, EIF3B, RPL30, AIMP2, SCAND1, RAD9A, PRELP, PLK3, DHRS7, PSMC5, KATNBL1, CNN2, AKR1A1, MT2A, PPP6R1, NCOA7, ORMDL1, PLAAT3, ATG4B, TSTD1, TMX2, APOOL, TSPYL2, CLASP1, FABP7, SRSF5, PGK1, PSMD12, CYC1, MLPH, UQCR11, ATP1A1, HLA-B, SLC35A4, KRT5, ABHD17C, DDX3X, POMP, SLC39A11, ZMPSTE24, LUC7L3, TIGD1, PTPN18, SYNE4, ATP6V1D, RAB5C, ST13, PTN, LONP1, RPL23, PARK7, ZFP36, CD9, KDELR2, TOP1MT, S100B, PLXDC2, SHKBP1, POC5, PTS, RAN, PPP2R3A, HARBI1, LURAP1L, EZR, CSAD, SERPINA5, JUP, IGFBP3, NFIC, TMEM219, THEM6, DAAM1, PPP1R3D, FADS2, TSPAN1, ROPN1B, KRT16, HGS, BCCIP, SSR1, POLDIP2, IFITM2, PDZD11, ARHGDIA, KIAA2013, H2BC9, CLTC, AGR2, PCBP1, RCN1, CDK4, ELF3, PLEKHB1, ERH, PCMT1, GGH, ARF1, ANXA9, PEPD, ZFC3H1, PIGC, LTBP3, KRT7, SDR16C5, ATPAF1, LRRC25, STAP2, PAK1IP1, RACK1, RPL18A, PRPF38A, SLC16A3, PRNP, GID8, PGRMC1, SNRPC, EXOSC4, PTK6, CHD1, NME6, SNU13, KRR1, MAP4, PNPLA2, MAT2A, RFWD3, PDZD2, TINCR, LAMB2, CDK6, RBIS, HOXC10, ABHD14B, PAIP1, SPHK1, HECTD1, MTCH2, MYC, NDUFA11, AK1, PRSS21, SMPD2, STAC2, HDHD5, ADNP, COL6A2, MRPL14, POTEC, ZSCAN21, H4C3, TRNAU1AP, C2CD4A, CCN2, MDH1, KARS1, TFAP2B, PRDX4, VSIG10L2, MAPK10, RPGRIP1, CYB5R2, BBC3, DESI2, TSR2, FAM107A, SRM, CUTA, TRAPPC6A, PDCD5, RPL5, HNRNPD, ATXN1L, UCHL5, HACD3, RAB2A, CRLS1, CBR3, UCKL1, PRKRA, KLF4, EBP, RBBP4, DPH2, RNASEH2A, GLRX5, NABP1, UBR4, DUSP28, PLS3, EPHB3, EPRS1, HDDC2, SMG1, PSME2, TMED2, FHL2, RPL23A, MCM8, NDUFA2, TMEM106A, PMVK, MRFAP1, FLNA, CACHD1, DDOST, CTNNB1, MRPS2, DNAJC30, NARF, MICALL2, GDF9, DAD1, RNF103, H1-5, ST6GALNAC4, ERF, SMARCA5, IMPDH1, PARD6G, SGCE, NDUFC2, YARS1, PSMB4, CD59, S100A13, DCTN2, MRPL55, ZNF552, GPD1L, RPS13, WDR74, CAMK2D, HSPBP1, ENDOG, CFAP298, NTPCR, USP1, COTL1, SLC39A4, ZNF142, SOCS1, PCED1A, PRDM2, ASXL1, LTAP1, SUB1, PATJ, SPTSSA, BACE2, CHMP2A, PTDSS1, TAPBP, RNF13, NUP98, HSPD1, ZNF91, HERC4, CD109, SSR3, PUF60, ZBTB21, KCTD10, CLPP, WSB1, SNW1, VDAC3, ZSWIM8, ERO1A, KHSRP, SNX17, PCDHGB7, PDCD2L, PON2, MRPL24, MTO1, TARDBP, ANXA1, TMEM87A, NONO, TMEM129, MAPK1, SYCP2, FKBP9, SMIM15, TMCO1, H2BC18, MYL12B, BLVRB, ISG20, ZBTB7C, GGCT, RAB1A, POLR1C, CXCL3, TFG, HNRNPR, IGFLR1, ID2, POLR2E, CTSL, NMRAL1, MDM4, LRRN1, TRA2A, PLEC, UCK1, TMEM222, RTN4, SRSF6, CFD, PRKAR1A, TCEA2, TRIM66, EYA3, H3-3B, ATP5F1D, RBPMS, SLC22A17, MCTS1, JUN, NT5C3B, CTSB, BTG1, HAP1, HIVEP1, SDC4, SRP72, ARHGAP5, EIF2A, NET1, SMARCC2, ADH5, ALDOC, RPS15, SLC35F6, RHOB, TMED3, LPIN3, PPFIA3, SLC19A2, TRABD, H2BC21, TSPAN4, SLC37A1, PPIE, CKS1B, MGP, PSMB1, CANX, IQCN, SF3B5, ZNF503, MYCBP2, STK3, ASL, GINS4, SH3BGRL3, TPD52L1, CEMIP2, RPS4X, CPEB4, SULF2, FAM110A, CEBPG, PDIA6, GOLGA3, SLC35B1, PFDN2, ERCC6L2, NXF1, ARL6IP5, TMEM9, TSG101, RPLP1, TMEM109, KRT81, ACAN, S100P, PSMB2, OGDH, AKT1S1, NOB1, NDUFA5, TOX3, DUSP5, NFE2, PI4KB, PER3, CALR, HDLBP, NDUFB5, ALDH9A1, AQP3, MRPS12, LDOC1, EMC8, TAF1D, FRZB, HSP90AA1, ZMIZ2, SLC26A2, TRAPPC3, PPP1R37, COMTD1, AFF4, MRPS9, FBXO46, CXADR, LUC7L, DUS1L, RPS20, IFT57, SRSF7, PSMA4, RBM8A, ARHGAP32, IER5L, S100A2, AFF3, VPS29, CASP2, COMMD7, ATP6V0B, UQCRC2, UROD, TOMM70, PLD3, RNF7, BET1, EMC7, RASSF10, SMIM12, TRAM1, KRT17, TPP1, CAPN1, CCNL1, HNRNPA2B1, CCDC107, MTFR1L, ZNF706, ACTR10, ERP29, TMEM98, PPP1R15B, CDKN2A, POP4, WIPF2, ACTN1, COQ7, NUTF2, CCSER1, GCN1, MCL1, CCT3, MED19, ACADVL, PURA, SOD2, GADD45G, NQO1, PIP4K2C, EIF4B, BTG3, ECI2, FADS3, AKTIP, TEX54, TEX264, BEST1, CPQ, H3C1, GUCD1, CCM2, TIMMDC1, SLC39A7, MKRN1, DARS2, TM7SF3, ADM, HMBS, GNS, GSN, NIT2, ANXA6, CDK2AP2, KDM5A, ATXN7L1, NANOS1, ZNF37A, SCGB2A2, SCAF4, TRIM3, CNNM4, LPIN1, MTHFD2, TSPAN6, MSN, MPC2, RHEB, MSLN, KPNA2, EDEM3, DPCD, CRYAB, USP20, GSS, SCAMP3, MTCH1, POM121C, SRPK1, DSG3, ITGB4, UCP2, ZG16B, ENAH, TWF2, RAD23B, ZNF701, PSMB3, TK1, CDC42, PPHLN1, SRP68, GBA1, ILF2, CNOT9, H2AC16, SRPRB, CPNE1, MT-ND1, NGDN, RPS11, UGP2, NDUFA9, CAPZA1, LRRC8A, ERBB3, SYNM, TMEM86A, AGO2, BAZ2A, ARL4A, TUSC3, SELENOM, MXD1, CAV1, SEPTIN8, STK17B, SSBP1, IFT25, SDCBP, MRPL4, MRPL48, TRAK2, ARL4D, VPS13D, SCGB1D2, COL11A2, MYO5B, S100A6, NFIB, RAB14, SDHD, PGM1, PSMB6, ENSA, ZFP36L1, NECTIN2, PARP16, UQCC6, USP22, PCBD1, CORO1A, CD47, ACTR2, C1R, USP40, MDM2, VPS35, HSP90B1, ENO1, RPL13A, TBC1D16, RPL34, DNAJB4, FCGRT, A2M, AQP5, EFEMP1, YPEL3, ATP5MJ, SELENOT, CRIP1, PSPH, ADAMTS1, RPS17, RNF10, PSMD8, PRELID1, CENPW, DYRK4, CHMP1A, NENF, TBX20, PPP1R13B, SEPTIN11, MRPS15, PDHX, CBLC, SLC41A3, RPL36, CYP51A1, NAPRT, RNF216, CINP, H4C1, RPS3, RUFY3, SOX4, CDR2L, UBE2E1, AUP1, LSM10, MPST, PDCD10, GMPS, COL2A1, JPT1, RGS16, ECI1, HERPUD2, BET1L, TMEM120A, ARL6IP1, FUNDC2, ATP5PO, PEX2, NDFIP1, PPP1R1B, RPS18, RPL18, PSEN1, ITM2C, TM7SF2, ZFAND2A, KXD1, TTLL3, MIDN, EML2, WDR45B, MED11, FAM177A1, CNIH4, TUBB6, GRSF1, CKB, NUDT14, TFCP2L1, MED29, SEMA3F, MAGEA6, CCDC124, GPS1, LYRM4, TMEM50A, NFYA, GNL3, CALU, ECHDC3, TTYH1, SYT8, SFXN2, ONECUT2, TRMT10C, FAM53C, POLR2F, POTEE, ARHGDIB, DMKN, NDUFS2, LAGE3
Column: jci-134-164227-s199.xlsx-HCI009_SS2-gene

Genes (1201): STAC2, PRELID2, FCGRT, B2M, FDFT1, ATP1A1, SMIM29, TRIB1, PSMD11, RHOC, ERLIN2, EPO, NAA38, SPAG16, PRNP, TPD52, COASY, CORO1A, RNF7, LAPTM4B, ANKRD37, H1-2, ZBTB20, PEPD, COX4I1, CD14, MAGEA6, KRT18, KLF10, HDGF, NUMA1, GJA1, NUCLEOLIN, ZFP36, NHLRC3, RDH10, MOXD1, WWP2, MUC6, ECSIT, SCPEP1, RALY, HOMER3, CXCL13, PLAT, UQCRC1, DRG1, H4C15, CDKN2A, MSN, TIMP3, CAV2, DBI, TUBA1B, GOLPH3, KCNN4, ABHD11, ABCA3, COL9A2, SF3A3, PDCD5, RAE1, FBLN5, PISD, NUDT5, MRPS34, LSM1, PHB1, DLX5, DPP7, TOMM5, AQP3, METRN, BABAM1, SDC2, KRT16, ADNP, TSPAN6, CLU, YTHDF2, ZFAND5, H2BC21, FAU, TENT5A, EEF1A1, HACL2, IFITM3, SCGB1D2, ASPH, OAS1, ANXA2, YBX1, CD82, CCDC47, TRAPPC4, RHOBTB3, IDI1, PCBP2, MYL12B, CTSB, WDR45B, GRHPR, PHLDA1, DLD, YWHAQ, TMEM219, PPFIA4, PMP22, DHRS3, OSBPL1A, RPL14, ODC1, ZC3HAV1, GFRA1, FDCSP, ZG16B, PCMT1, LAGE3, RPL23, EIF3L, RPL17, SELENOM, PPP4C, ROMO1, PITX1, PALLD, CAVIN1, CRIP1, DTX3L, LAMA5, NOP56, MGP, CAP1, ELANE, SOCS3, DEGS1, ATP5PB, DDX39A, PGK1, EML2, LTBR, RSU1, LPIN1, HSPA6, ATP5MC1, MCRIP2, PAFAH1B2, RRBP1, ALDH7A1, STMN1, FOSB, ATP5MC2, RPL41, CHMP4C, NPEPPS, PLEKHB1, S100A4, NUP214, ODF2, PLIN3, TPM1, TUBA4A, RBM3, TSPAN13, TK1, S100A14, ATP1B1, INTS1, FXYD5, ARID5A, ROPN1B, FAM174A, DPYSL2, SNF8, AKR7A2, WDR13, DCXR, KPNA2, CALR, PRCP, UBE2V2, PPP1R1B, CDH3, CHMP2B, TYMP, RPS8, OSBPL2, SAPCD2, SYT1, COMT, CLDN3, VCL, CA2, SNAI2, CTNNB1, SPTSSB, CXXC5, KLF5, METTL26, ZFP36L1, MT-ND1, ILF3, CSTB, NPY1R, CDKN1A, SRP14, NFIB, IQGAP1, EIF4EBP1, DGUOK, MELTF, CCN2, SERPINH1, A2M, PRDX1, SERBP1, NR1H2, MCF2L, RPS19, KRT14, UROD, LRRFIP2, DALRD3, ANP32E, SDF2, DCTN2, ARF4, SNU13, KRTCAP3, SUB1, BTG2, RCN1, POLR2F, PPP1R16A, SLPI, PRSS8, TIMM17B, GADD45GIP1, CTSF, NPDC1, CLIC4, PSMC4, OBP2B, LARGE2, AHSA1, VGLL4, UBA52, SLC25A37, SLC38A2, CTSC, ERGIC3, COA3, CIAO2A, CYSTM1, AKR7A3, BUB3, SUPT5H, CEBPB, ATF3, TUBB2A, KRT86, SLC39A6, PIGX, VAT1, TMUB2, FLNA, PHF11, ITM2C, CCNO, VTCN1, KPNB1, TMEM141, C1orf35, FGFR1, CMTM6, NFYB, PGM1, KCNK15, BTBD6, AMD1, TRIM29, PSMC3, STAT3, CYBA, NOLC1, FGFR4, LEO1, CHPF, RPL5, CP, BCCIP, CAV1, KRT6B, TMEM45A, H3-3A, RAB6A, SQSTM1, SERPINA5, ACAT1, SLC26A2, GSTP1, APEH, PLAUR, SLC29A1, CALD1, SMOC1, LAS1L, NUDT19, TPD52L1, PGLYRP2, PPP1CB, PIGS, BRD3, DDIT3, EMC9, HMGB1, EIF3M, SLC34A3, NDUFB7, VDAC3, AGR3, RAP2B, UBE2L6, ALDH9A1, CCNB2, GNB1, IMPDH2, LALBA, MGST1, SPR, BNIP3, SET, PCBP1, ACTA2, GOLGA2, MRPL37, RAB29, EIF3G, RNASEH2C, TM4SF1, BPNT2, GDPD3, MSLN, CYP27A1, TGFB3, DEGS2, PLPP2, PERP, CXCL3, MAPK1IP1L, MT-ND2, LAD1, CA12, CERS4, NUTF2, LY6D, MLPH, JUND, MCL1, COMP, ELF5, CELSR1, ANKRD50, BTF3, COL9A3, DNAJB1, PDIA4, LIMS1, MAP4K4, MFGE8, LAMC2, PSMG3, APOE, MTHFS, PRPSAP1, DCAF7, FMOD, NOSIP, CAT, NUDT16L1, PTX3, ANGPT1, TMEM176B, KRT17, COL6A1, MALRD1, ALDOC, CBR4, SNRPC, FASN, ANKRD10, CMTM7, CYB5A, RPL23A, DDB1, GAA, IMP3, COL11A2, ATP6V0B, WIPI2, RNF181, NOP16, VSIG10, CD320, ELN, RPL27, ING2, SCGB2A2, TIMP1, ACP2, RPS18, DCPH1, SPINT2, GPT, SYT8, SOX11, RBP7, ISLR, HDHD3, BANF1, GSTM3, CEP131, H1-0, DHRS7B, VWA1, EXOSC3, REX1BD, FN1, DNAJA2, PTPRF, MMP7, SPIDR, CCNB1, RPS11, LAPTM4A, C3, H2AC19, LYPLA1, COL2A1, PRDX5, S100A6, LIMA1, TOMM34, LAMP2, NSD3, DSC2, TPI1, HMGN1, BGN, DEPP1, QPCT, B4GALT1, KRT5, CDK6, GSTO2, G3BP1, RPUSD3, TM2D2, NDUFA2, SNCG, SERF2, RPL18A, FBP1, HADHA, STRAP, HEXA, PARP9, DFFA, ABI1, DNAJA4, RAB25, MIA, P3H1, GMDS, ZNF146, CAPN2, H4C14, KIAA1191, ITM2B, EMP2, PSMD1, CYB5R3, ACTB, COX6C, APLP2, PRPF6, NADSYN1, GPNMB, PYGL, NPW, TSPAN15, RPL29, UCP2, TNNT1, MYO10, CNN3, MZB1, CHI3L2, NT5C3B, RPL19, IST1, STC1, RAB20, ZFP36L2, S100A7, CHI3L1, NDRG2, ADM, MBOAT2, KLHDC9, APP, PHGDH, FBLN2, FSTL1, SIVA1, PRKDC, COPS9, RAB26, GPI, KLK6, SIX1, ASS1, SIRT2, AHNAK2, GGH, GUK1, NNMT, DNPH1, SYNGR2, EVL, DSG3, HMGN3, BUD23, BTG3, PRPF31, SH3BGRL3, TUBB6, CDH1, PFN2, PABPC1L, TMSB4X, TXN, BCAP31, SDC4, MXRA8, BSPRY, AMBP, RTCB, SPTBN1, CPNE1, ELOVL1, PER2, AGPAT2, GREB1, PSMD8, QSOX1, ARPC5L, ISOC2, PNMT, DOK7, TMEM176A, CDC42SE1, NUPR1, VPS29, GRN, ACOX2, CTSZ, S100B, TFAP2C, GAPDH, LTBP3, IGF2, LGALS1, LITAF, COPS8, TSPO, CRISPLD1, MRPL10, TRPM2, CRIP2, NANS, TMEM120A, VAMP8, C6orf62, ERRFI1, CDKN3, GPT2, S100A2, CDCA4, LRRC41, ANKRD30A, LSM10, NIPSNAP1, HAPLN1, ACTG2, MYC, PABPC1, APOOL, LCN2, CLTB, SMIM22, UTP4, FBXO7, UQCRH, BAG1, TIMM50, BST2, MAP4, CCL5, NUCKS1, C1R, BCL11A, RPL13A, SMARCA4, CYB561, P4HB, RBM42, UPP1, RBBP4, SFT2D2, WDR54, PRRG4, POLRMT, CD44, TPT1, KLK5, ROPN1, SPTAN1, SYPL1, MAD2L1, B3GAT3, TFF1, H2AZ1, RPL13, ATP6AP2, SORT1, KARS1, RCN3, SYNGR1, GDI2, RCAN1, CLMN, RPS16, SENP5, NOP53, TBC1D9, DUSP1, PSAP, GLS, NHERF2, CD59, FNDC3B, BLVRA, TMEM101, COX8A, CAMK2B, CD2BP2, EFNA5, TRAF2, GATA2, FRZB, ACADVL, PGRMC1, HMGB2, CDC20, IGFBP7, PEG10, LTAP1, TUBB, GABRP, MAP1B, NDUFA13, EPN2, GOLGA7, GNAS, GATA3, DDHD2, CD109, FKBP9, NIPAL3, ISOC1, RPL7, UCHL1, AKT1, CSTF1, CRACR2B, POLD4, ECRG4, TRAM1, E4F1, FKBP1A, NES, EIF6, MAPRE1, CORO2A, YWHAB, ZMYND8, UNC45A, XRCC6, SH3GLB2, IFRD2, ATP1B3, RIPK2, SGK1, SCRG1, PBDC1, DSTN, CALCOCO2, TGFBI, PTDSS1, DPM2, RPL28, TUBG1, HERPUD1, ITGB1, SNRPB, EFEMP1, RPL8, APMAP, ARGLU1, HP1BP3, TRMT112, SERPINI1, ZNF703, TM7SF3, YBX3, ZHX1, LSP1, CSRP1, ANAPC13, TMEM50A, MVD, POP7, SNRPN, ATP6V1C1, BIK, CTHRC1, UBE2C, ALDH2, RPS2, ACP5, ARHGAP29, GFUS, DDOST, MAP1LC3B, NDUFB11, SDHAF2, CCN1, KCNE4, PRMT1, TRIM2, GAL, CHMP1A, CXCL2, CRYBG1, DPM1, RPL18, CYP24A1, SOX9, JUNB, ITPR2, CITED4, IMPA2, MBOAT7, SDR16C5, AHCY, B9D1, HAPLN3, SPHK1, SEC61B, FNBP1L, RBP1, TCF25, FOLR1, YWHAH, EIF1, SMIM19, ATP5F1E, PDHX, MICOS13, PLEC, ZNF24, RET, PLOD3, RTF2, PGD, DCAF13, TUSC3, ARF3, TOR2A, ARPC3, PPP1R15A, SEC61A1, CALU, MUC16, DBN1, CALM1, CLIC3, TSTD1, ANXA9, OSER1, TBCB, FAM111A, ALG5, GNAI3, FABP5, FBXO32, CPQ, LDHB, USP22, RAB11FIP1, UROS, PLPBP, PLIN2, ABRACL, ALDOA, RBFOX2, TUBA1A, PRELP, CXCL16, PACS2, TMEM43, SGCE, TMEM147, CAB39L, ANKS3, GTF3A, LRRC26, DDX5, RUSC1, PITPNM1, SPDEF, PRSS33, TFCP2L1, ZC3H13, CREB3L2, DYNLL1, S100A11, TMED2, H2BC12, GNG12, ANXA5, ETNK2, APOD, IGSF8, KLF6, PLOD1, PYCARD, NDUFA11, MFAP2, SH3BGRL, MTHFD1, ZDHHC12, CST3, H2AJ, BAMBI, FLOT1, FTL, CANX, CCT6A, TKFC, RABAC1, GRWD1, DEK, PAXX, YPEL3, GSS, COLGALT1, QKI, MRPS12, COL6A2, MDFI, TMEM179B, OGFRL1, FBXO2, CCDC74A, VPS35, SSR1, PPP1R8, MANBAL, CERS2, NME3, SOX18, SAT1, LY6E, JUN, SNRNP200, CDC42EP1, SAA1, ELP2, KDELR1, SAE1, CHPT1, PPT1, RBMS1, TMEM167A, UACA, S100A16, PRR13, MTPAP, PKM, IFRD1, DHCR7, SP110, RMND1, EIF4H, RPL36, TSPAN1, PLBD1, CD24, TRIM14, ANXA7, PPP1CA, ACAA2, EOLA1, MAP2K2, SPARC, CREB3L4, NUCB1, GBF1, BAG4, AGR2, ANAPC5, BRF2, NAMPT, SERPINE2, AP1B1, ARRDC3, TMEM123, BSG, CDK2AP2, IL32, ASH2L, FABP7, NME2, CXCR4, PACSIN3, RARRES1, PTN, H4C8, DSC3, TMEM9, LMO4, ANXA4, SUMO2, CXCL1, CLTA, ALG2, YWHAZ, DNAJC17, CXADR, SUMF1, MCM4, PCSK1N, HIGD1A, RPS5, SLC41A3, NET1, ANGPTL4, RHOA, GET3, ATP6V1G1, NRDC, SYTL1, HSCB, GSN, H2AC18, PTPN3, OPTN, PLPP5, PDLIM5, FHL2, ERBB3, SCCPDH, MUC1, TMEM98, CAPG, KRT23, ATP6AP1, MRPS7, BASP1, RBBP7, PAPSS1, KIF12, COMMD10, YIPF2, CEBPD, NXT1, EPHB3, YARS1, CLPTM1, EIF2S1, TUBB4B, MACROH2A1, ZFR, PYGB, ESR1, TUBA1C, FBXW9, TRAPPC3, SRARP, ID4, PPP2R1A, MUCL1, RNH1, INF2, OCIAD2, NR4A1, GUCD1, NENF, SNORC, MT-CYB, SARAF, ANTKMT, HEXB, GRPEL1, ACADM, PRELID3B, TMCO1, HSF1, MACF1, NFIX, AQP5, MED4, LSR, TWF2, GLTP, UQCRFS1, PSME1, HLA-C, PDIA6, TPM2, COPS5, DYNC2I2, CAPS, F12, GPRC5C, ADAM15, SDCBP, RNF139, S100A13, BLVRB, TXLNA, ARRDC1, RAB3D, SRSF9, SOD2, SDF4, TRPA1, XBP1, FOS, KIAA2013, POMP, ACAN, CLDN10, RUVBL2, THBS1, TSPAN3, AZGP1, SRPRB, TMX4, CCS, MIEN1, ENO1, ANXA3, TAGLN, PLEKHF2, PPP1R35, TPM4, BOP1, CCDC124, ARL4C, TMEM11, GADD45A, SSNA1, SLC22A17, FAM107A, MUC2, NAXE, EMC4, HNRNPA2B1, NAA20, PSME2, KRT15, FARSA, TCEA2, STX16, WASF2, MAGEA3, PSMB3, HMGA1, ALOX15B, CMYA5, GLG1, GLB1, ITGB8, CRLF1, ACO2, ADRM1, PDZK1IP1, CD63, CD47, NCSTN, MRPL18, SPAG4, P4HTM, MRPL12, TFF3, NUBP2, HILPDA, SMIM14, AP5S1, ENAH, COTL1, RNASET2, SHMT2, ACTN1, FAM162A, HSBP1L1, GEM, KAZN, GNB2, BLCAP, TKT, CST6, PDLIM4, NUCB2, KLHL35, SNRNP70, CLDN7, TPGS2, ZNF462, SIGMAR1, AARD, WWTR1, CSDE1, LYPD3, S100A10, CRYAB, CAPRIN1, SOX8, BMPR1B, TCIRG1, CHCHD2, SFRP1, ACADSB, FXYD6, CLIC1, SOX10, DHCR24, ANXA1, PRSS21, NCK2, ARL16, MPC2, EIF3K, DAP, ELP5, KREMEN2, HMBS, VMP1, EMP1, EIF5A, TTYH1, REXO2, PHPT1, SORBS2, SERPINB5, CDC26, COX6B1, PAM, ECH1, VIM, PSMD3, NEDD9, BEX4, COQ4, STARD10, NAXD, MYADM, GGNBP2, NPC2, TMEM150C, CAVIN3, EEF2, RHOD, FBL, EDF1, RPS6, HSPA2, CHMP2A, HNRNPC, KLF4, IDH3B, CRELD2, POLDIP2, RTN4, SF3B3, PLD3, RNF130, SYNM
Column: jci-134-164227-s199.xlsx-HCI011_SS2-gene

Paper: PMC11364385 (part 8 of 11)
